Paper: PMC12819683
Source: Rummagene, which extracts columns of genes from supplementary tables. Genes are given as human symbols even where the study used another organism, and not in the table's order.

Column: DataSheet1.docx-1-Marker
Genes (13): HLA-DPB1 CD74 FCGR1A CD14 CCR2 IL10 TNF NLRP3 CD274 CIITA CD80 CD86 TLR4
